Paper: PMC7887261
Gene lists read by software from the paper's tables and supplementary files (Rummagene). Names were converted to human gene symbols, whatever the organism studied; row order is not kept.

Column: 41698_2021_Article_146.nxml--Genes
Caption: We subsequently conducted gene-based rare variant burden tests for the **2**  Gene-based association tests in the TRICL study, ranked by P-value from the combined multivariate and collapsing testRisk genesCCDC105BMP8AMME/CD10NPHP3MLNRNKX6-1ENAMATMRHBDD3STAU2TALPID3MPZL2TP63POMCF13BProtective genesTXNDC15GJB6MOB3ACASQ2OR51J1FAM111APHF13MLKLCHEK2
Genes (21): ATM, BMP8A, CASQ2, CHEK2, ENAM, F13B, FAM111A, GJB6, MLKL, MLNR, MOB3A, MPZL2, NKX6-1, NPHP3, PHF13, POMC, RHBDD3, STAU2, TEKTL1, TP63, TXNDC15

Column: 41698_2021_Article_146.nxml--Candidates
Genes (5): ATM, MLNR, MPZL2, POMC, STAU2
